Source: Rummagene, which extracts columns of genes from supplementary tables. Genes are given as human symbols even where the study used another organism, and not in the table's order.

Genes (8): C5AR1 CCR1 CSF1R C3AR1 ALOX5AP CTSS HCK CTSB
Column: main.nxml-Table_1-Gene_symbol

Genes (5): CTSS C5AR1 CSF1R HCK CTSB
Column: mmc1.docx-3-DECCGs

Paper: PMC11462233
